Paper: PMC4470685
Gene lists read by software from the paper's tables and supplementary files (Rummagene). Names were converted to human gene symbols, whatever the organism studied; row order is not kept.

Column: pone.0129385.s001.docx-0-Gene_Symbol
Caption: top-ranked 200 SNPs from LOCCS-LODO were carried forward for evaluation in CLIC and PACT (**S1 Table**)  Table of top 200 SNPs from LOCCS-LODO tested for replication in CLIC and PACT.(DOCX)  Click here for additional data file
Genes (78): AFG2A ALK ARHGAP10 ARHGEF7 ATP7B BTNL2 CAMSAP1 CCT5 CDH13 CDH4 CGNL1 CNTNAP5 COG4 COLEC12 DLG2 DNAH11 DPY19L1 EVC2 FAR2 FHIP1A GALNT17 GDA GFRA4 GLRB GMDS GRIK4 GTSF1L HECW1 HS3ST4 ITGAD ITPRID1 JMJD1C KCTD8 KHDRBS2 KIAA1549L KIF24 KLHL29 LAMA1 LAMA4 LHPP MAD1L1 MAML3 MAPK4 MGMT MINDY4 MLLT3 MTSS1 NDST3 NDUFA5 NELL1 NFIA NRG3 NTRK3 P2RX7 PDE4D PHLPP1 PKD1L3 PPFIA2 PRKN PTPRT RAPGEF5 RBFOX1 RBFOX2 RBFOX3 ROBO2 ROS1 SLC14A2 SLCO3A1 SMARCC1 SOX5 TAFA2 TAP2 TNKS TOX2 UBR5 WIPF3 WWC2 ZKSCAN4
